Paper: PMC4836206
Source: Rummagene, which extracts columns of genes from supplementary tables. Genes are given as human symbols even where the study used another organism, and not in the table's order.

Column: S1462399416000028sup001.docx-0-Gene
Caption: click here to view supplementary material
Genes (6): GATA1 GATA2 GATA3 GATA4 GATA5 GATA6
